Gene lists read by software from the paper's tables and supplementary files (Rummagene). Names were converted to human gene symbols, whatever the organism studied; row order is not kept.

Genes (9): ZBTB7A OCEL1 IRF5 GTSE1 SLC22A7 ZNF273 CASP4 NRG1 RAC2
Column: 13027_2025_Article_693.nxml-Table_1-Gene

Paper: PMC12406469
